Paper: PMC11393378
Source: Rummagene, which extracts columns of genes from supplementary tables. Genes are given as human symbols even where the study used another organism, and not in the table's order.

Column: 12672_2024_1319_MOESM1_ESM.docx-0-Apoptosis
Genes (193): AGT, PIK3CG, ARHGEF2, LEPR, KEAP1, SFRP2, STXBP1, LIPA, TSLIG3A, WASHC1, PRKAA2, ABCA2, IFI27L2, NCK2, CASP5, NOD2, CHMP4C, LAPTM4A, CLN5, HMGB1, POU4F1, QARS1, EIF2AK2, PPID, GBA1, BTK, GPX4, ATP6V0A4, KIF25, RNF41, ATP6V0D1, CPLX2, LAMTOR1, RAB34, KIF1B, NLE1, PRKDC, BMF, GNAI3, SCAF11, EYA3, AATF, TAB2, HAX1, CHMP5, CD24, CD164, TRIM27, HMGB2, PAK5, MLST8, INCA1, FTL, CYBB, HEXB, PTGIS, FYN, MTCL3, IL1B, PERP, RUBCN, ABL1, DAPK2, AP1G1, KDM1A, HSP90AA1, PPP1R15A, SNX16, DDIT4, CD74, UBQLN1, ALOX15, WDR35, PIK3CA, CBS, OSBPL7, ACSL5, ARSG, TMEM106B, CTSF, RPL8, TPCN2, PINK1, ATG7, ZNF385A, FDX1, MAPK8, RETREG1, EIF4G2, RAB3GAP1, STAT5A, TERT, E2F2, SGSH, RNF5, MIA, MSX1, CASP8, GSDMC, IRGM, STBD1, HGF, RFFL, VDAC1, ELANE, MTMR8, TNFSF10, ATP6V1H, CHEK2, CX3CR1, BMP5, NOX1, IL1A, PCBP2, NEU1, USP21, NFE2L2, CTSC, FASLG, CSNK2A2, GLUD1, ATF6, TMEM39B, MLH1, SRPX, IKBKB, MAP1LC3C, AP4E1, STAT3, NAGA, CAPN1, EXOC4, CHMP4A, CTSV, DNM1L, IDS, TRIM8, CREB3L1, SELENOS, HTRA2, LTBR, ERBB3, GFRAL, TNFAIP3, AP3B2, TP53, PIP4K2C, ATP2A1, PDCD6, SIAH2, SLC3A2, PLEKHM2, RTKN2, TRADD, BCL2L10, ZC3H12A, MELK, ABCC1, GSDME, CHMP2B, PRKD1, BDNF, MAP6, MEFV, GM2A, FEZ2, FAS, TMBIM6, NLRP6, PGAM5, YWHAG, BID, STK4, SQSTM1, MTF1, ITGAV, SNAI1, TPT1, BLOC1S1, VPS4A, FGFR1, IL6, DAPL1, TLR3, ATP6V1C1, SMG1, TICAM1, HUWE1, TRIM32, ULK1, BAK1, SESN3, DIABLO

Column: 12672_2024_1319_MOESM1_ESM.docx-0-Apoptosis_1
Genes (191): SMPD1, STAT5B, STING1, MIF, CHMP4B, DIDO1, NAGLU, PLAGL2, UBQLN2, IFI16, ITPR1, MT3, NFS1, TRIM34, PRKN, HTT, ATP6V1C2, AP4M1, FUCA1, CYLD, HIC1, LAPTM4B, GSK3A, IRF1, ROCK1, CASP8, UMOD, USP10, RAB3A, ABL2, ING2, RUFY4, ACACA, SNCA, PLA2G4A, AUP1, NLRP7, GNPTAB, AGTR2, GOLGA2, ZKSCAN3, WNT4, TIGAR, IFI6, PEBP1, AP3D1, PARK7, BNIP3, ABCB9, SGMS1, MCOLN1, PAFAH1B2, SNAI2, RTL10, CAAP1, KEAP1, ATG101, CD300A, TAB3, MTMR9, FER, BAX, MYH14, SIRT1, CTSW, RAB3GAP2, NDUFA13, SENP1, IDUA, BLOC1S2, ATP6V0D2, JAK1, KIT, ABL1, DCN, TPP1, FTMT, FZD9, BCL2L11, VDAC2, CTNS, MET, GSDMD, CD44, DRAM1, YWHAH, RPL11, POU4F2, LAMTOR2, MMP1, SLC11A1, PPP2R1B, HDAC6, EXOC7, EDA2R, MUC1, KITLG, ATM, TNFSF12, PRKAB1, TMEM59, CDIP1, LPCAT3, WDFY3, TRIM39, PF4, FYCO1, LRRK2, MAP3K7, CHMP6, LY96, BECN1, ASAH1, LGALS8, IL1B, PDIA3, HMOX1, FGFR3, CD27, GCC2, TICAM2, CTSA, ACSL6, ATP6V0B, GSS, VPS13C, TMC8, CTSG, PTH, AIFM1, SLC40A1, PIP4K2A, AP1M1, NOD2, LIAS, EYA4, NR4A2, HSPA8, CIB1, SAT1, PJVK, ZNF385B, GLS, ELAPOR1, ATG5, CASP9, STRADB, KLHL22, PARP1, CRH, TRIML1, ATP2A3, SNX4, PPT1, NFKB1, RACK1, CTTN, DDX3X, RHOT1, GGCT, CAPNS1, MFF, TRAF2, STXBP2, SH3BP4, RETREG3, NPC1, HGS, MLLT11, ERCC6, SST, FASTK, ALOX5, BMPR1B, NME5, GLUD2, PIK3CB, ARL6IP5, TNFRSF10A, FLCN, IRF9, DAPK3, CXCL12, SPTLC1, ITM2C, TRADD, CLNK, DPP4, TFDP1, MAPK8IP1, TREM2

Column: 12672_2024_1319_MOESM1_ESM.docx-0-Apoptosis_2
Genes (193): SNRNP70, GSK3B, ZNF622, UNC13D, TRIM38, CDKN2A, ATP5IF1, PIK3R2, HERC1, HYAL2, BBC3, ERN1, MIF, PPP3CC, RHEB, SLC7A11, ALOX15, PRKRA, NOX1, MFN2, SGPL1, GPR137, LYN, DNM1L, TMEM102, AP3M1, IL2, VPS13D, EMC2, NMT1, HIF1A, TIRAP, BAD, PPT2, TOMM7, RPTOR, TLK2, MAPK8, CHMP4C, CUL1, SEPTIN4, TNFRSF10B, CDKN1A, SPTLC2, PARK7, DAPL1, LAMTOR3, MAPK8IP2, BORCS5, AIFM1, ACER2, TXNDC12, CTSZ, UBQLN4, FGG, WWOX, MAP1LC3A, SLC11A2, NPRL2, SIVA1, PTPMT1, TOPORS, BID, HGSNAT, DDIT3, ACAA2, TRIB3, ACO1, FOXK1, CTSA, STK11, PIP4K2B, MUL1, RAB7A, PRKAB2, BCL2L12, ARMC10, KAT5, SH3GLB1, EP300, RPL26, TFDP2, KXD1, MFSD8, TNF, DNAJA1, STX4, TRPM7, HSPB1, MTCL1, PGD, LRRK2, BNIP3, TIMM50, USP13, PDK1, UNC5B, MAPK15, EXOC8, PPIA, CISD2, CHMP7, KLHL3, PPARD, TNFSF10, STAT6, IGF2R, TRIML2, TRAF1, CA9, DRAM2, G0S2, BCL2, KRT18, ATG7, ACP2, CTSH, PHIP, NDUFS3, VDAC3, ATP10B, RHOT2, PARP1, GGA1, IFNB1, S100A8, PYCARD, ATP13A2, CLTA, CASP8AP2, CASP1, FADD, NAGPA, CD28, ZFYVE16, IRF2, AIFM2, LAPTM5, CRIP1, EIF2AK3, GAA, CHMP2A, CD63, ATP6V0E1, ATP6V1D, G6PD, WDR24, AP1M2, ATG5, MPO, LIPT1, SCFD1, PLAUR, CHMP4A, MADD, GNPTG, NUPR1, FZD5, CYLD, NOD1, PLEKHF1, RIPK3, AP4S1, PSAP, ITPR1, HNRNPK, RAF1, GSDME, SUMF1, FES, GHITM, JAK3, CIDEB, BNIP3L, ING5, SSTR3, YWHAQ, SORL1, FBH1, TBC1D14, SNW1, MMP9, CHAC1, ATG13, ATP6V0C, IFNG, HMGCR, CTTN, SAT2, MTOR, ZMPSTE24, DDX47, NPC2

Column: 12672_2024_1319_MOESM1_ESM.docx-0-Apoptosis_3
Genes (189): PLEKHF1, ELL3, RAC2, S100A9, DLD, HGF, MTDH, NLRC4, SPATA2, MNT, FBXL2, FADD, NCOA4, HMOX1, SQSTM1, WDR41, TRIM5, USP30, NOC2L, ACP5, NR4A3, YWHAZ, SYK, SORT1, RB1, CASP10, CSF2, CYCS, PRODH, GNS, GAB2, VPS26A, TFPT, PTPN1, BOK, OPA1, HINT1, AKR1C1, PPP3R1, TNFRSF10A, DNAJC10, TBC1D25, AP3M2, RAB8A, BECN1, PHKG2, FHIT, RIPK1, MYBBP1A, RHOA, URI1, ARRB2, PIM2, CHMP4B, GSKIP, FOXK2, CDKN2D, HSPA1A, TRAF2, SNX32, IL13, ATG7, CAMP, PDK2, BCL2L14, BCAP31, ATP6V0E2, VAMP7, CASP9, TSC1, ARF1, LRSAM1, CISD1, TYROBP, TMEM109, DAP, DAXX, LAMP1, RRAGA, PHLDA3, GGA2, ERN2, RPS27L, KRT8, MILR1, PSAP, ATG14, HRAS, ITPRIP, MAEL, MAP1LC3B, CASP3, CHUK, CUL2, CTSK, FTH1, CLEC16A, IL20RA, TYK2, CLU, CAPN2, EEF1A1, INHBA, GPR137B, TNFRSF10C, UCHL1, KAT8, GABARAP, SERINC3, STUB1, ZEB1, NAPSA, BNIP3L, CHMP7, AKT1, FADS2, SLC11A2, ATP6V0D1, SOD1, FAF1, PPIA, HSPB8, TRIM13, LACRT, CD38, PIP4P1, STYXL1, BIK, MFSD8, GCLC, LAT, GZMB, IKBKG, CD68, M6PR, ACKR3, DDX5, SCOC, AP1S1, CYP1B1, DDRGK1, PRKACA, SKIL, CLTB, BORCS6, NRBP2, PTPN22, GNAI2, MAPK3, PLCG1, FBXW7, EPM2A, FGR, CTSB, ADRA1A, NQO1, HYOU1, NLRP3, ACSF2, PLK2, IFNB1, ATP6V1E1, PARP2, TIMP3, SIRT1, IFNG, BAG3, SLC17A5, TMEM150A, PHB2, SGPP1, DEF8, MLKL, AVP, MAPK9, SQLE, TP53, ATP13A2, XBP1, ZSWIM2, LAMTOR4, RIPK2, GAPDH, ATP6V0A1, CHMP2B, JAK2, NFATC4, IFNAR1, GCSH

Column: 12672_2024_1319_MOESM1_ESM.docx-0-Apoptosis_4
Genes (190): TNFRSF12A, GATA1, MID2, NACC2, TSC2, SPAG9, EEF1A2, STEAP3, TGFB1, RALB, HRK, TP63, CUL3, MARCHF7, PLSCR3, STK11, IFNAR2, DEDD, AP3S1, AIRE, BCL2L2, TRIM6, FLCN, ATP6V1A, TNFRSF10B, FANCD2, FAF1, BTK, FOXO1, BIRC6, ACSL1, TBK1, HSP90AA1, IGF1, SYVN1, ATP6V0D2, LAMP2, PSAPL1, NUPR1, SH3RF1, FIGNL1, CSNK2A1, PGAM5, NOG, GATA4, TLR3, SUPT5H, ATP5MC3, RPS3, SEC22B, ENO1, FAIM, BOK, ASAH2, ATP7A, MAP1LC3C, FEM1B, VPS26B, AP1S2, TRAF7, MAGEA3, PPIF, IL13RA2, ATP6V0A2, INHBB, MTM1, CHMP6, ERCC4, CLN3, GPSM1, CD3E, NFE2L2, ATP6AP1, GGA3, IL10, SYTL4, CP, AKR1C2, IVNS1ABP, PRDX2, RRAGB, IL33, RB1CC1, HIP1, WDR6, TICAM1, CD84, PTPN2, ADRB2, RUBCNL, RNF146, SERPINE1, USP33, DNM1L, TP53INP1, HTR2B, FBXO7, YAP1, ATG2A, CTSL, LAT2, SNX5, PRNP, ATP6V1E2, UACA, PINK1, HSBP1, DEPDC5, HIF1A, VAMP8, HMGB1, HPS6, PJVK, PLK3, CAV1, PADI4, CTSC, SMPD1, BAD, CLTC, DAB2IP, ARL8B, TP53BP2, CHMP3, PRKAG1, ELANE, RIPK3, SLC1A5, P2RX4, CEBPB, GNAI3, PHF23, ZC3HC1, CASP4, SLC25A5, C9orf72, GUSB, BCL10, TNFAIP3, PDPK1, SCG2, TMEM150B, RMC1, TRAF5, SOD2, ADGRE2, NEDD4, ZBP1, DBH, CASP12, NLRP1, USP28, CAMK2B, MOAP1, TRIM14, PYCARD, LAMP1, COA8, PSEN1, CDC37, CDC42, LZTS1, GSTP1, PLA2G15, GCLM, ERO1A, MRGPRX2, MAN2B1, DLAT, LAMTOR5, BCL2, KDM4A, LCK, ICAM1, PAWR, SIRT2, DNASE2, NCOA4, STAT1, ANXA6, SREBF1, PIAS4, ACVR1, IKBKG, UFC1, DAPK1, GALC, TMEM117, MAPK8, RIPK1

Column: 12672_2024_1319_MOESM1_ESM.docx-0-Apoptosis_5
Genes (186): FERRY3, VPS33A, FIS1, FOXO3, TRIM21, LAMP3, ATP6V0B, NANOS3, VPS4A, ZDHHC3, NOL3, AP3S2, SORT1, IFI16, CD44, CHGA, CASP5, CCAR2, WDR81, CRYAB, LARP1, KDR, VPS35, BCL2, VDAC1, BAG3, STK24, MAPT, TSPO, ACSL3, SPHK2, MT1G, GPX4, FAIM2, SVIP, CALCOCO2, MT3, IL1B, CUL4A, CDH1, TP63, GLA, MANBA, ATP6V0A1, SHH, OPTN, CSNK2A2, GALNS, CAPN1, MAP1LC3A, COL2A1, DNASE2B, TNFRSF1A, SNX6, CFLAR, SFN, GBA1, CASP2, CLU, UFL1, ERN1, CLTCL1, HDAC6, DEPP1, RBCK1, BCL2L11, BACH1, TMEM14A, CDK5, PRELID1, NLRP6, P2RX7, PRKAG2, ADPRS, SHARPIN, DCC, ATP6V1G1, S100A13, RNF31, RNF152, YBX3, HIP1R, IL18, TP53INP2, SNAP23, PTPRC, PSMD10, USP36, ATP6V1B1, APAF1, ATP6V1H, SREBF2, PROM2, TGFB2, INS, AKT1, JAK2, RNF183, HMGB1, TRIM65, IL4, DAP, TAF9, ARSA, QSOX1, MTMR3, LGALS9, IL10RA, SLC39A14, HSPA8, PIDD1, IL33, TNF, RASIP1, OTUB1, FOXF1, SLC38A9, CHMP4A, NGF, IL1A, CTSO, RRAGC, POLDIP2, CTSD, TF, MAZ, PIK3C2A, PRKACA, BCL3, PTGDR, ATP7B, LAMP2, GLS2, NLRP2, GATA4, PPM1F, STAT2, GPER1, NDEL1, TMEM150C, EIF2AK4, SESN1, EP300, ACVR1B, PCGF2, AKR1C3, DAPK2, PIP4K2A, DPF2, FGA, UBB, AP1S3, IKBKE, BIRC2, GSK3A, LGALS12, FDFT1, ATF3, HSPB1, SLC35F6, ATG2B, GZMB, PDHA1, TEX264, ERP29, RPS6KB1, HTRA2, PDX1, AIM2, MPV17L, HSPA1A, TRAP1, PMAIP1, USP47, BLOC1S2, SCN2A, MAP2K5, FBXW7, TCIRG1, AGA, TLR4, IFNGR1, PLA2G3, DEDD2, PIK3C3, BRCA1

Column: 12672_2024_1319_MOESM1_ESM.docx-0-Apoptosis_6
Genes (186): TMEM161A, PPP1CA, RUBCN, BECN1, GPX1, PRKAA1, BCLAF1, PLEKHM1, SCRT2, GSDMB, DAP3, PTTG1IP, IFNGR2, TM2D1, CHAC1, VPS33B, STAT3, PYCARD, AP4B1, TMEM39A, PDHB, AP1B1, UBA5, ATP6V0C, TAF9B, PIP4K2B, CTH, STAT4, DHRSX, DYRK2, EPHA2, ZMYND11, CS, CUL5, MCL1, BLK, CTSE, AP3B1, RNF146, CASP1, ALOX12, IFI27, SP100, ATP6V1B2, MSH2, BRCA2, CARS1, UBE2K, RBCK1, TNFRSF1A, IL1A, CTSS, TGFBR1, PTGS2, IL6R, SLC39A8, ATF4, P4HB, NONO, TNFRSF1B, FAM162A, HSPA1B, TP73, SMCR8, HIPK1, FEZ1, ACSL4, SLC8A1, PRKCA, ATP6V1G2, GATA2, BMF, GSK3B, APPL1, MYH9, FTL, PRKAG3, RNF186, MTMR4, PIK3CD, SNAPIN, IREB2, XIAP, LGALS3, PCBP1, NEDD4, CHMP4B, RAB39B, HDAC1, TRIM68, EIF4G1, HTT, TRIAP1, CBL, PML, UFM1, CAMKK2, NHERF1, GOT1, GLB1, GCLM, HMOX1, TFRC, CASP3, FNIP2, CCK, SQSTM1, PDCD10, SLC31A1, MAP1LC3B, IL12A, DELE1, ITGA6, NBN, WAC, ATG5, WIPI2, SCARB2, SESN2, RRAGD, CHMP2A, PSME3, ARSB, RNF41, DDIAS, MAP1LC3A, FASLG, CPTP, BAG5, CYBB, MTCL2, NGFR, DAPK3, HYAL1, PIH1D1, IL4, NCOA4, LEP, YWHAB, MAP3K5, GSDMA, LAMTOR1, UVRAG, EYA1, NOD1, RPS7, TFEB, CLU, CTNNA1, JMY, PEA15, GFAP, SFPQ, NLRP3, SYNPO2, LAMP3, TPCN1, BIRC3, LGMN, VDAC2, CDK5R1, RB1CC1, STK25, CHMP1A, HEXA, AMBRA1, PTGDS, EXOC1, RELA, FGB, ORMDL3, FTH1, ENTPD4, BCL2A1, CD5, IFNG, IL4R, SHISA5, ADORA1, CLN3, CRADD, CASP6, PIK3C3, ATP6V0A2, TRIM22, KEAP1

Column: 12672_2024_1319_MOESM1_ESM.docx-0-Apoptosis_7
Genes (188): GPX4, ATG7, SRC, CSNK2A2, VNN1, LEPR, VPS4A, TRIM8, CHMP2B, FTL, EXOC4, UBQLN1, GSDMC, UVRAG, ATM, IL1B, MDM2, EIF4G2, WASHC1, DAPL1, THBS1, VDAC1, LRRK2, STK3, BAG6, RAB3GAP1, AP3B2, AP1G1, SELENOK, CD164, FAS, KIF1B, DAPK1, PIP4K2C, IL6, CPLX2, HIPK2, BMP4, SGSH, MKNK2, ADPRS, EYA2, GM2A, ATP6V0A4, CHMP4A, CREB3, BCL2L1, CTSF, GNAI3, PPID, AR, ITGAM, TMEM39B, IL19, DNM1L, PCBP2, RETREG1, TPCN2, SNX16, HMGB1, MAPK7, RET, MTMR8, PDCD5, LAMTOR1, CHCHD10, BRSK2, PIK3CG, RNF34, CASP8, HSP90AA1, DEPTOR, NEU1, FGF10, CLN5, GBA1, EIF2AK2, PTEN, CTSV, TAB2, ZNF205, SCAF11, STXBP1, PLEKHM2, PIK3R1, JUN, SESN3, CYBB, CX3CL1, CD14, ATP6V0D1, STBD1, BMF, DDIT3, MAP6, TP53, FXN, PELI3, NOD2, HERPUD1, PAK2, TNF, HEXB, NAGA, MSH6, STAT5A, BLOC1S1, MEFV, LIPA, PRKD1, TMBIM1, IRGM, KEAP1, NLRP6, MLST8, CAPN1, HAX1, IFI27L1, MTF1, AEN, ALOX15, ATP6V1C1, CTNNA1, USP21, GDNF, NKX3-1, ULK1, GRINA, ARSG, ZC3H12A, SQSTM1, NOS3, POLB, AP4E1, RNF5, RPL8, SIAH1, TICAM1, TNFRSF25, CASP4, ACSL5, LAPTM4A, PRKCD, FSTL1, SFRP1, UBE4B, TRADD, NFE2L2, TMEM106B, HSPB1, EPO, FEZ2, CBS, RAB34, TRIM27, OSBPL7, CHMP5, ATP6V1H, PYCARD, TPD52L1, YWHAE, MAP1LC3C, MTCL3, SMG1, PPP1R13B, NCK1, CD70, RUBCN, RRP8, BDKRB2, PRKAA2, TRIB3, MIA, SLC3A2, CHMP4C, TCF7L2, BID, STAT3, IL7, TLR3, KIF25, PIK3CA, SMAD3, ATF6, IDS, E2F1, TSLIG3A, HUWE1

Column: 12672_2024_1319_MOESM2_ESM.docx-0-GCLC
Genes (15): DDIT4, RNF186, AIM2, BCL2L10, JAK3, ATP6V1C2, CP, ZBP1, KRT18, RUFY4, FIGNL1, MLLT11, BIK, SLC7A11, SST

Column: 12672_2024_1319_MOESM2_ESM.docx-0-GGCT
Genes (14): ERN2, CBS, IFNG, FANCD2, TERT, NFATC4, GDNF, EYA2, CD27, KIF25, AKR1C2, ASAH2, TNFRSF25, PIK3R2

Column: 12672_2024_1319_MOESM2_ESM.docx-0-NOX1
Genes (15): PDX1, CHMP4C, FZD9, SFRP2, NQO1, AGT, ATP6V0A4, MMP9, KRT8, GAPDH, MAGEA3, CD70, G6PD, POLB, POU4F1

Column: 12672_2024_1319_MOESM2_ESM.docx-0-E2F2
Genes (15): BRCA2, HTR2B, CHEK2, RNF183, EEF1A2, GSDMB, AIRE, GSDMC, ATP2A1, PDK1, FGB, PDCD6, AP1S1, CTH, TRAP1

Column: 12672_2024_1319_MOESM2_ESM.docx-0-MAPK8IP2
Genes (15): TRAF2, GCSH, ATP10B, ENO1, CA9, DIABLO, UCHL1, MELK, MMP1, BRSK2, TRIB3, CDKN2A, ITM2C, PRKAA2, PRKDC

Column: 12672_2024_1319_MOESM2_ESM.docx-0-BRCA1
Genes (15): PPIF, BNIP3, TRIM6, E2F1, INHBB, ELL3, HYOU1, PMAIP1, TRAF5, DPP4, RET, PROM2, BLK, TRIM34, P4HB

Column: 12672_2024_1319_MOESM2_ESM.docx-0-GCLM
Genes (15): NDUFA13, CLNK, ADORA1, NLRP7, DEPTOR, LAPTM4B, BCL2L14, TF, CTSV, GFAP, ABCB9, ERO1A, IKBKE, CDK5R1, IL19

Column: 12672_2024_1319_MOESM2_ESM.docx-0-CP
Genes (14): JAK3, BCL2L10, SST, RUFY4, KRT18, RNF186, BIK, MLLT11, DDIT4, AIM2, ZBP1, FIGNL1, SLC7A11, ATP6V1C2
